Paper: PMC3009535
Gene lists read by software from the paper's tables and supplementary files (Rummagene). Names were converted to human gene symbols, whatever the organism studied; row order is not kept.

Column: 1471-2105-11-S1-S61.nxml--Unnamed_0
Caption: one functionally related module uniquely identified by our method. We identify the family of **1**  Genes discussed in association with the CXC chemokine pathway modulePLA2G2EPLA2G3PLA2G2APLA2G2DPLA2G4APLA2G12BPLA2G2FPLA2G5PLA2G6PLA2G12APLA2G10PLA2G1BGNA12GNA13
Genes (14): PLA2G2D, PLA2G2A, PLA2G12A, GNA12, PLA2G6, PLA2G5, PLA2G2E, PLA2G1B, PLA2G3, PLA2G12B, PLA2G2F, PLA2G10, PLA2G4A, GNA13
